Source: Rummagene, which extracts columns of genes from supplementary tables. Genes are given as human symbols even where the study used another organism, and not in the table's order.

Genes (5): GAPDH HMOX1 IL10 IL6 NQO1
Column: fvets-09-937745.pdf-3-Nrf2

Paper: PMC9539681
